Gene lists read by software from the paper's tables and supplementary files (Rummagene). Names were converted to human gene symbols, whatever the organism studied; row order is not kept.

Genes (199): AKR1C3, ANTKMT, ANXA2, APRT, ARPC1B, ARPC3, ATP5F1E, ATP5IF1, ATP5MC3, ATP5MF, ATP5MG, ATP5MJ, ATP5MK, ATP5PD, ATP5PO, ATP6V0B, ATP6V0E1, ATP6V1F, B2M, BBLN, BLVRB, BRI3, BST2, C19orf33, CALML4, CCL15, CD151, CD63, CD74, CD81, CDC42EP5, CFL1, CHCHD2, CHMP2A, CIB1, CISD3, CLDN3, CLDN4, CLDN7, CLIC1, CLTA, CLTB, COPE, COX14, COX5A, COX5B, COX6A1, COX6B1, COX6C, COX7B, COX8A, COXFA4, CST3, CYBA, CYC1, CYSTM1, DBI, DBNDD2, DYNLL1, DYNLRB1, ECH1, ECI1, EDF1, EIF3K, EIF4EBP1, EIF6, ELOB, EPCAM, ETHE1, FAM3D, FAU, FTH1, FTL, FXYD3, FXYD5, GAPDH, GIPC1, GNG5, GPX2, GPX4, GSTK1, GSTP1, GUK1, HIGD1A, HLA-A, HLA-B, HLA-C, HLA-F, HSBP1, HSD17B2, HSPB1, HSPE1, IFI27, IFI35, IFI6, IFITM1, IFITM3, IRF7, JPT1, KRT10, KRT19, KRT8, KRTCAP2, LAMTOR4, LCN2, LGALS3, LGALS4, LY6E, MDK, MGST3, MIA, MRPL12, MRPL17, MRPL41, MYDGF, MYL12B, MYL6, NDUFA13, NDUFB10, NDUFB11, NDUFB2, NDUFB3, NDUFB7, NDUFC2, NDUFS7, NDUFS8, NICOL1, OAS1, OCIAD2, PDZK1IP1, PFN1, PGLS, PHLDA2, PLAC8, POLD4, POLR2L, POMP, PPIA, PRDX1, PRDX5, PRR13, PRR15L, PSMB3, PSMB9, PSME1, PSME2, RAMP1, RBCK1, RHOC, RNF181, RPL19, RPL28, RPL35, RPL8, RPS12, RPS13, S100A10, S100A11, SAP18, SDCBP2, SERF2, SH3BGRL3, SLC39A4, SLC3A2, SLC67A1, SLPI, SMIM22, SOD1, SPCS1, SPINK1, SRD5A3, SRI, SSBP1, SSR4, TAF10, TECR, TIMM17B, TIMP1, TM4SF20, TMEM176A, TMEM176B, TMEM179B, TMEM205, TMEM238, TMEM258, TMEM45B, TMEM54, TMSB10, TMSB4X, TRMT112, TSPAN8, UBC, UBE2L6, UBL5, UQCR11, UQCRQ, VPS28, WDR83OS, YIF1A
Column: 13046_2026_3668_MOESM1_ESM.xlsx-SData_1-Unnamed_55

Genes (198): ABRACL, ACTB, ADIRF, AIG1, ANXA2, ARPC1B, ARPC3, ATP5F1E, ATP5IF1, ATP5MF, ATP5MK, ATP5PD, ATP6V1F, B2M, BBLN, BCAP31, BEX3, BLOC1S1, C14orf119, C19orf33, CAPG, CD63, CD9, CFL1, CHCHD2, CHPF, CLDN4, CLDN7, CLIC1, CMTM7, CNIH4, COX4I1, COX5B, COX6A1, COX6B1, COX6C, COXFA4, CRIP1, CRIP2, CSNK2B, CST3, CYBA, CYSRT1, CYSTM1, DAD1, DBI, DHRS7, DYNLL1, DYNLT1, ECH1, EDF1, ELOB, ELOC, FIS1, FXYD3, FXYD5, GABARAP, GABARAPL2, GAPDH, GPX2, GPX4, GSTK1, GSTP1, GUK1, H2AJ, HIGD1A, HLA-C, HSBP1, HSPB1, ID1, IFI27, IFITM3, IGFBP6, IGFBP7, ITM2B, JUNB, KRT18, KRT19, KRT8, KRTCAP2, LAMTOR2, LAMTOR4, LCN2, LMAN2, LSR, LY6E, MDK, MGST2, MIA, MIEN1, MIF, MMP24OS, MMP28, MMP7, MRPS21, MUC1, MYDGF, MYL12A, MYL12B, MYL6, NDUFA11, NDUFA12, NDUFA13, NDUFAF3, NDUFB1, NDUFB10, NDUFB11, NDUFB2, NDUFB3, NDUFB7, NDUFB8, NDUFB9, NDUFC2, NDUFS8, NEDD8, NICOL1, NQO1, OCIAD2, ORMDL2, OST4, PCSK1N, PDLIM4, PFN1, PKM, PLAAT3, PLAC8, POLD4, POLR2L, POMP, PPDPF, PPIA, PRDX1, PRDX5, PSCA, PSENEN, PSMB10, PSMB3, PSME1, PSME2, RAB25, RABAC1, RAMP1, RBP1, RBX1, REEP5, RNASE1, RNF181, ROMO1, RPL36AL, RRAS, S100A10, S100A11, S100A13, S100A6, SAP18, SEC61G, SELENOW, SERF2, SH3BGRL3, SKP1, SLPI, SMIM22, SOD1, SPINT2, SPMIP6, SRP14, SSBP1, SSR4, TACSTD2, TAGLN2, TALDO1, TECR, TFF2, TIMM17B, TIMP1, TMBIM4, TMEM147, TMEM176A, TMEM176B, TMEM179B, TMEM205, TMEM219, TMSB10, TMSB4X, TRAPPC6A, TRMT112, TSPAN1, TSTD1, TUBB4B, UBL5, UQCR10, UQCR11, UQCRQ, VAMP8, WDR83OS, WFDC2, ZFP36, ZNHIT1
Column: 13046_2026_3668_MOESM1_ESM.xlsx-SData_1-Unnamed_56

Genes (194): ACTB, ACTG1, ADIRF, AGR2, AGR3, AKR7A3, AMN, ANXA10, ANXA2, ANXA4, APRT, ARL14, ARL4A, ARPC1B, ATP10B, ATP5MC1, ATP5MC3, ATP5MG, ATP5PF, ATP5PO, BBLN, BTBD16, C14orf119, CBR1, CD81, CD9, CDC42EP5, CFAP298, CFAP68, CFL1, CHCHD10, CHCHD2, CHLSN, CHMP2B, CLIC1, COA3, COA4, COMMD6, COX6A1, COXFA4, CRIP1, CSTA, CXCL3, CYBA, CYCS, CYSTM1, DAD1, DBI, DMBT1, DNAJC15, DNAJC19, DUT, EEF1B2, EIF3K, ESD, EXD3, FABP5, FAU, FOS, GGCT, GNG10, GPX2, GSTK1, GSTP1, H3-3B, HDHD3, HES1, HIGD1A, HMGN1, HPGD, HSPA8, HSPE1, ID1, IFI27, IL18, JAGN1, KRT19, KRT8, KRTCAP2, LGALS3, LGALS4, LSM3, LSM5, LXN, LY6E, MALSU1, MARCKSL1, MDH2, MDK, MGST2, MMP28, MPLKIP, MRPL12, MRPL52, MSLN, MT-CO2, MT-CYB, MUC5AC, MYL12B, NANS, NDUFAB1, NDUFAF3, NDUFB10, NDUFB2, NDUFC2, NDUFS8, NHP2, NME1, NME2, PFN1, PHLDA2, PIERCE1, PLAAT3, PLBD1, PLS1, POLD4, PPARG, PPIA, PPP1R1B, PRR15, PRR15L, PSCA, PSMA2, PSMB3, PSMB6, PSME1, PSME2, RARRES1, RCN1, REG4, RNF7, RPL14, RPL15, RPL18, RPL19, RPL23A, RPL24, RPL27, RPL29, RPL32, RPL35A, RPL7A, RPL8, RPS13, RPS15A, RPS25, RPS3, RPS4X, RPS5, RPSA, S100A10, S100A11, S100A4, S100A6, S100P, SCIN, SDHD, SLC16A5, SLC39A4, SLC50A1, SMIM22, SNAPIN, SNRPD1, SOD1, SPCS1, SPINK7, SRI, SSBP1, TAGLN2, TCIM, TCN1, TFF1, TFF2, TFF3, TMA7, TMEM126A, TMEM141, TMEM176A, TMEM176B, TNNC1, TOMM7, TRAPPC6A, TRIM31, TSPAN8, TSPO, TSTD1, UPK3A, UPK3B, UQCR10, UQCRFS1, VILL, YIF1A, ZFP36, ZNHIT1
Column: 13046_2026_3668_MOESM1_ESM.xlsx-SData_1-Unnamed_57

Genes (196): ABCB1, ACAT2, ACSM3, ACTB, ADAMTS2, ADH1C, ADIRF, ADSL, AKAP19, AKR1B10, AKR1C3, ALG1, ANXA2, ANXA3, ANXA4, APRT, ATP1B3, ATP5F1D, ATP5MC3, ATP5MJ, ATP5PD, ATP5PO, BAD, BEX3, BOLA2, BOLA2B, C12orf75, CAPG, CBR1, CEACAM6, CES2, CFL1, CHAC2, CHCHD10, CLDN15, CLIC1, CLTB, CORO7, COX5A, COX7B, COXFA4, CRB3, CRCT1, CTSE, CYC1, CYP51A1, CYSTM1, DGAT2, DNPH1, EBP, ECI1, EDN1, EEF1A1, EEF1G, EIF3K, ERCC1, ERG28, ESD, FABP1, FABP2, FAM171A1, FAM3D, FDFT1, FDPS, FSTL3, FUOM, FXYD3, GAPDH, GMDS, GPX2, GPX4, GSTA1, GSTP1, GTF3C6, HEPH, HINT1, HMOX2, HNRNPAB, HSD17B10, HSD17B2, HSPA8, ICAM2, IL1R2, INO80C, KRT18, KRT19, KRT8, LAMA1, LDHA, LGALS3, LGALS4, LMF1, ME1, METRN, MGLL, MGST3, MIF, MISP, MRPL4, MRPL51, MRPS34, MT-ATP6, MT-CO2, MT-CO3, MT-CYB, MT-ND4, MVB12B, MYL12B, MYL9, MYO1D, MYOF, NDUFA13, NDUFC2, NDUFS5, NIT2, NME1, NME2, NME3, NME4, NMUR2, NOSIP, OSBPL1A, PACS2, PCBD1, PDSS1, PDZD11, PEBP1, PHB2, PHGR1, PI3, PLAC8, PLPP2, POLD2, POLR1C, POLR2E, PRAP1, PRDX1, PRDX2, PRDX5, PSMA3, PSMA6, PSMB3, PSMC5, PSME2, RACK1, RAE1, RAN, RBKS, RBP4, REG4, RPL10A, RPL13, RPL18A, RPL19, RPL3, RPL5, RPL6, RPP40, RPS15, RPS15A, RPS16, RPS2, RPS28, RPS6, RPS7, S100A10, S100A16, SH3BGRL3, SI, SLC25A3, SLC25A5, SLCO2B1, SMIM31, SOD1, SPCS1, SSX2IP, ST6GALNAC1, SULT1C2, TAGLN2, TFF1, TFF2, TFF3, TIMM10, TM4SF20, TMT1B, TPM1, TPM4, TRAPPC6A, TSPAN1, TSPAN8, TSPO, UPK3A, UQCR11, UQCRC1, YBX1, ZNG1B
Column: 13046_2026_3668_MOESM1_ESM.xlsx-SData_1-Unnamed_58

Genes (188): ABCB6, AKR1B10, ANKRD40CL, ARL4A, ASS1, ATF3, ATP6V1C2, BAK1, BPHL, BTNL9, C12orf75, C3orf52, CALB2, CALML4, CCK, CCL15, CCN2, CD24, CDH17, CEP83, CHEK1, CLDN18, CLIC1, CLRN3, CMBL, CPNE8, CTSE, CXCL16, CXCL5, CYP2S1, CYSTM1, DCLRE1B, DEGS2, DET1, DGAT2, DNAJC15, DSP, EDN1, EEF1B2, EXOSC8, FABP1, FABP2, FANCB, FBXW9, FDPS, FERMT1, FMO5, FUOM, FXYD3, FXYD5, GAS6, GCNT3, GINS2, GPA33, GPX2, GSTM3, HARS2, HEPH, HSD17B11, HSD17B2, IFI27, IFITM3, IGFBP1, IGFBP2, IL1R2, IL32, IQGAP2, KIF13A, KLK10, KLK11, KRT13, KRT18, KRT20, KRT8, LGALS2, LGALS4, LRRC31, LRRC8D, LYZ, MARCKSL1, ME1, MGLL, MGST3, MPST, MUC17, MYOF, MZF1, NACA, NCLN, NME2, NR0B2, NUP205, PALLD, PCK1, PDLIM4, PDZK1IP1, PEF1, PHGR1, PI3, PIP5K1C, PLAC8, POLD4, PPFIA1, PRAP1, PROCR, PRR15L, PRSS3, PSMC3IP, RAB3B, RACK1, RAD51AP1, RDH5, REG4, RETREG1, RPL12, RPL13, RPL18, RPL18A, RPL21, RPL26, RPL30, RPL36A, RPL37, RPL5, RPL6, RPL7, RPL8, RPL9, RPLP1, RPS12, RPS13, RPS14, RPS15, RPS16, RPS18, RPS19, RPS23, RPS28, RPS3, RPS3A, RPS5, RPS6, RPS7, RPS8, RPS9, RSU1, S100A10, S100A14, S100A16, SACS, SARS2, SDCBP2, SERPINB1, SFN, SH3BGRL3, SH3RF2, SHD, SIAE, SLC16A1, SLC25A3, SLC25A5, SLC26A6, SLC5A1, SLC6A20, SLC7A7, SLC7A8, SMIM31, SPATS2, SPINK1, TBCB, TFF1, TM4SF20, TM4SF5, TMEM238, TMEM54, TPM1, TPM2, TPT1, TSPAN3, TSPAN8, UBA52, USH1C, VIL1, VNN1, VSIG1, WLS, YBX1, ZNF117
Column: 13046_2026_3668_MOESM1_ESM.xlsx-SData_1-Unnamed_59

Genes (185): ABCC3, ACHE, ACKR4, ALDH1L2, ASNS, ATF3, ATP10B, BHLHE41, BMP2, BNIP3, C2orf72, CALML4, CCL20, CD163L1, CD81, CDH17, CEACAM5, CEACAM6, CHAC1, CHP2, CLRN3, CLTA, COMMD6, CREB3L1, CSTA, CXCL3, CXCL5, CYCS, CYP2C18, CYP4F3, DMBT1, DNAJC15, DUSP8, EDF1, EEF1B2, EIF1, EIF1AY, EIF4EBP1, EPRS1, EXOSC8, FAM3D, FBP1, FOS, FTH1, G0S2, GABRE, GCNT3, GDF15, GPX2, H3-3B, HBEGF, HDGFL3, HERPUD1, HLA-DRB1, HSD17B2, IER2, IER3, IFI27, IFI44L, IHH, IL2RG, IL32, INSL6, IYD, KLF4, LDHB, LEAP2, LGALS3, LGALS4, LRATD1, LSM7, MAP1LC3B, MBD2, MDFIC, MGLL, MME, MT-CYB, MUC3A, NDUFB7, NMUR2, NOX1, NR1H4, NTRK2, NUCLEOLIN, OAS1, OLFM4, ONECUT2, PCDH20, PCK2, PDCD5, PHLDA2, PI3, PIGR, PLAC8, PPP1R14D, PPP1R1B, PRKAA2, PRLR, PRR15L, PRUNE2, PSAT1, PYCR1, PYGB, RARRES1, RBCK1, RCAN1, RPL10, RPL10A, RPL12, RPL13, RPL18, RPL18A, RPL19, RPL21, RPL23A, RPL24, RPL26, RPL27, RPL28, RPL29, RPL30, RPL32, RPL34, RPL35, RPL36, RPL36A, RPL37, RPL38, RPL39, RPL6, RPL7, RPL7A, RPL8, RPL9, RPS12, RPS13, RPS14, RPS15, RPS15A, RPS18, RPS19, RPS2, RPS23, RPS25, RPS27, RPS28, RPS3, RPS3A, RPS4X, RPS5, RPS6, RPS7, RPS9, S100A10, S100P, SAMD5, SAP18, SCG5, SCGB2A1, SDCBP2, SLC38A5, SLC3A2, SLC43A1, SLC6A20, SLC7A5, SMIM31, SNRPN, SPINK1, TAC1, TAX1BP1, TCN1, TM4SF20, TMCC3, TMEM45B, TNFAIP2, TNNC1, TPT1, TRHDE, TSPAN3, TSPAN8, UBA52, UFM1, UQCR11, VNN1, ZDBF2
Column: 13046_2026_3668_MOESM1_ESM.xlsx-SData_1-Unnamed_60

Genes (186): ACHE, ACKR4, ACMSD, ALDH1L2, ALOX5, AMIGO2, ANXA13, AREG, ARHGAP29, ARPC3, ATP10B, ATP5MG, B3GALT5, BAMBI, BHLHE41, BNIP3, BRI3, BST2, CAPN5, CCDC47, CCL15, CCL20, CD44, CDH17, CDHR5, CDYL2, CEACAM5, CEACAM6, CHMP2B, CLDN3, CLDN4, CLDN7, COX6A1, COX6C, COXFA4L3, CPEB2, CSTA, CSTB, CTSS, CXCL5, CYP2B6, DBI, DDX60, DHRS7, DMBT1, DPP4, EIF1, EIF1AY, EIF4G2, EMP1, EREG, FAM3D, FRMD4B, FTH1, FYRD1, G0S2, GABRE, GATA2, GBP3, GCNT3, GDA, GJA1, GPX2, HDAC9, HS3ST1, HSD17B2, IDO1, IER2, IFI27, IFI35, IL2RG, IL32, INSL6, KCNK1, KRABD1, KRT10, KRT19, KYNU, LACTB2, LAMB3, LGALS2, LGALS3, LGALS4, LIMA1, LMO4, MALL, MAP1LC3B, MEF2C, MGLL, MITF, MME, MMP7, MUC1, MUC12, MUC3A, MYEOV, NDUFA13, NFKBIA, NICOL1, NMUR2, NOX1, NR1H4, NR5A2, NTRK2, NUCLEOLIN, OAS1, OAS2, OCLN, OLFM4, PARM1, PCDHA12, PCK2, PCLO, PDZK1, PHLDA2, PI3, PIGR, PITX1, PKIA, PLAC8, PLAT, PLPP1, PPARG, PPP1R1B, PRKACB, PRLR, PRSS21, PSME2, PTGS2, PYGB, PYGL, RAC1, RARRES1, RBCK1, REG4, RPL29, RPL36, RPS15, RPS26, RPS28, RPS4Y1, RSAD2, S100A10, S100A11, S100A6, S100P, SDCBP2, SERPINA6, SLC38A1, SLC6A20, SLCO1B3, SLPI, SMIM31, SMIM7, SQSTM1, SRGAP1, STOM, TAC1, TAX1BP1, TBX3, TCIM, TCN1, TENM3, THRB, TM4SF20, TMCC3, TMEM205, TMEM45B, TNFAIP2, TNNC1, TRABD2A, TRAM1, TRIB1, TRIM31, TSC22D1, TSPAN8, UPK3A, UQCR11, USP9Y, VNN1, YWHAB, ZFY, ZNF229, ZNF334, ZNF347, ZNF813
Column: 13046_2026_3668_MOESM1_ESM.xlsx-SData_1-Unnamed_61

Genes (197): ACTB, ACTN4, ADRM1, AKAP12, ALDH1A3, ANO1, ANXA1, ANXA2, ANXA3, AP2S1, AREG, ARF4, ARPC1B, ATOX1, ATP5F1B, ATP5F1E, ATP5MC1, ATP5MC3, ATP5MF, ATP5MG, ATP5MK, ATP6V0B, AURKAIP1, BAG1, BCL2A1, BCL2L1, BID, BZW1, C19orf33, C1orf122, CACYBP, CCK, CCT2, CCT6A, CD63, CDC6, CDCP1, CENPX, CFL1, CHCHD10, CHCHD2, CLDN7, CLSPN, CMSS1, COPS3, CORO1A, COX17, COXFA4L3, CST6, CYCS, DCBLD2, DCUN1D5, DHRS9, DKK1, DRAP1, DSN1, DUSP6, DYNLRB1, EFHD2, EIF2S2, EIF4EBP1, ELOC, EMG1, EMP3, EPHA2, EREG, EZR, F3, FABP5, FAM111B, FLNA, FOSL1, G6PD, GALNT5, GGCT, GRB10, GUK1, H2AZ1, HMGA1, HNRNPAB, HPGD, HSP90AA1, HSP90AB1, HSPA8, HSPB1, HSPD1, HSPE1, HSPH1, ID1, IL18, IL20RB, IL23A, IL32, JPT1, KLK6, KLK7, KRAS, KRT18, KRT19, KRT23, KRT6A, KRT6B, KRT7, KRT8, KRT80, KRT81, LAMC2, LETM2, LGALS1, LMTK3, MAP1B, MCM6, MYL12B, MYL6, MYL9, NAXE, NDP, NDUFA6, NDUFS6, NME1, NME2, NMU, OAZ1, OCIAD2, PA2G4, PARK7, PDLIM7, PFDN2, PHACTR3, PHLDA2, PKIB, PLAUR, PLP2, PMEPA1, POLR2L, POMP, PPA1, PPIA, PPP1R14B, PRDX1, PRDX2, PRDX5, PRDX6, PRRX2, PSMA7, PSMB3, RAB5IF, RAN, RARRES2, RBP1, RHOD, RNASEH2C, ROMO1, RPL15, RPS26, RPS27A, RRM2, S100A10, S100A11, S100A13, S100A16, S100A2, S100A6, SELENOK, SERPINB5, SH3BGRL3, SLC25A3, SLIRP, SNCG, SNRPA1, SNRPD1, SNRPE, SNRPG, SNU13, SPARC, SRM, SSR4, ST3GAL4, SUB1, TAGLN, TAGLN2, TIMP1, TINAGL1, TMSB10, TNFRSF12A, TOMM5, TOP1, TUBA1B, TXN, TXNDC17, UPP1, UQCC2, VCAN, WDR76, YBX1, YRDC, ZNF593
Column: 13046_2026_3668_MOESM1_ESM.xlsx-SData_1-Unnamed_62

Genes (196): ACTR2, ADAM28, ALCAM, ALG5, ALOX5, AMIGO2, ANKRD36C, ANXA10, ANXA2, AP1M2, AQP3, ARPC1B, ARPC2, ARPC3, ASPH, ATP1B1, ATP5MC3, ATP6V0B, ATP6V0C, B2M, BST2, BZW1, CAP1, CAPG, CARHSP1, CCDC91, CD47, CD63, CDKN2A, CFL1, CHCHD2, CHMP5, CIB1, CNPY2, COA5, COMT, COX5B, COX6A1, COX6C, COX7A2, CST3, CYBA, CYP3A5, CYRIB, DAD1, DBI, DERA, DHRS9, DNAJA1, DNTTIP1, DPY30, DUOX2, DUOXA2, DUSP6, DYNLL1, EBP, EPCAM, EPHB6, EPS8, ERGIC2, FAM3C, FAT1, FDPS, FNDC4, FRYL, FUOM, GABRP, GAR1, GCC2, GCNT3, GFUS, GJB2, GJB5, GSTO1, H2AZ1, H3-3A, H3-3B, HEBP2, HMGA1, HSP90AB1, HSPE1, ID1, IFI27, IFI35, IFITM3, IGFBP1, ITGA1, ITGA2, KIAA0040, KLK8, KRAS, KRT18, KRT19, KRT8, LAMTOR5, LEMD1, LMO7, LY6E, MAP1LC3A, MARCKS, MARCKSL1, MGST1, MGST2, MMP7, MRPL14, MRPL28, MRPL42, MRPS15, MT1G, MT1M, MT1X, MT2A, MUC1, MYL12A, NDUFA12, NDUFB3, NDUFS5, NDUFV2, NNMT, OAS1, OAZ1, OCIAD2, ORMDL2, PDCD6, PDZK1IP1, PGK1, PHLDA1, PKP3, PLBD1, PON2, PPDPF, PROM2, PRR13, PRSS3, PSRC1, RAB3B, RAB5IF, RAMP1, RNASET2, RPL8, RPS27A, S100A11, S100A16, SACK1A, SAT1, SCAF11, SDCBP, SDR16C5, SELENOW, SERF2, SERPINA1, SFTA2, SINHCAF, SLC16A3, SLC40A1, SNRPG, SOD1, SPCS3, SPINK1, SRD5A3, SRSF9, SSBP1, ST3GAL1, STRAP, SUMO1, TESC, TFF1, TFPI, TGM2, THAP8, TIMP1, TMBIM4, TMBIM6, TMC5, TMEM165, TMEM234, TMEM242, TMEM54, TMEM59, TMPRSS4, TMSB10, TNFRSF12A, TPM2, TRAM1, TRIB2, TSPAN1, UBC, UQCRB, VAMP8, VNN1, VPS16, VPS28, WBP11, YWHAZ, ZG16B, ZSWIM4
Column: 13046_2026_3668_MOESM1_ESM.xlsx-SData_1-Unnamed_63

Genes (188): ADAMTS14, ADIRF, AKR7A3, ALOX5, ANKRD36C, ANKRD37, APOL1, AQP5, ARL4C, AZGP1, B2M, BCAT1, BMP4, BMP7, BST2, C19orf33, CA9, CAMLG, CCK, CD74, CDKN1C, CDKN2A, CEACAM5, CHMP2B, CHST15, CIMIP1, CLDN10, CLDN2, CLTA, COL17A1, COL6A1, COXFA4L2, CST3, CSTB, CTDSPL, CXCL1, CXCL14, CXCL5, CYP3A5, DAB2, DEPP1, DHRS9, DMBT1, DNAH5, DNAJC12, DUSP5, EDN1, EEF1A1, EGLN3, EIF1, EPB41L2, EPDR1, EPHB6, EZR, FAM81B, FERMT1, FOS, FXYD5, G0S2, GADD45B, GGACT, HCN3, HLA-B, ID1, ID3, IFI27, IFITM1, IFITM2, IFITM3, IFTAP, IGFBP1, IGFBP4, IGFBP6, IGFBP7, IL32, INHBB, ITGA2, ITGB4, ITPA, KCTD12, KIAA0040, KLF6, KLK1, KLK7, KLK8, LEMD1, LGALS1, LMCD1, LPCAT2, MACROD2, MALL, MBP, MFHAS1, MIA, MMP1, MMP7, MRPS6, MSMB, MTMR11, MUC5B, MYL12A, NFIB, NNMT, NR2F1, NTSR1, ONECUT3, OSCP1, OSR2, OTULINL, PCSK1N, PDLIM4, PDZK1IP1, PHF10, PHGR1, PHLDA2, PI3, PLAAT3, PLAAT4, PLK2, PLP2, PMEPA1, PNMA2, PROCR, PRSS1, PRSS2, PSCA, PTTG1IP, RAB31, RACK1, RBCK1, REG1A, REG4, RGS16, RHOB, RNF130, RNF170, RNF39, RPL12, RPL14, RPL22L1, RPL28, RPL29, RPL32, RPL34, RPL39, RPS12, RPS15, RPS3A, RPSA, S100A14, S100A4, S100A6, SAT1, SLC14A1, SLC2A3, SLC6A20, SMIM26, SMIM3, SOD1, SPHK1, SPINK1, STK11, TFF1, TFF2, TFF3, TGFBI, TGFBR2, TGM2, TIMP1, TMEM154, TMEM17, TMEM176A, TMEM176B, TMEM8B, TNFRSF11A, TNFRSF6B, TNNT1, TRPS1, TSC22D1, TSPAN5, TUBB3, TXNIP, UBASH3B, VSTM2L, WASF1, ZNF557, ZNF749, ZNF860
Column: 13046_2026_3668_MOESM1_ESM.xlsx-SData_1-Unnamed_64

Genes (184): ACE2, ACTG1, ADM2, AKAP12, ALDH1L2, ALKAL1, ANXA2, AREG, ARF4, B4GALT6, BCL2A1, BCL2L14, BIRC3, C11orf96, CA9, CALD1, CCDC107, CCDC167, CCL20, CD109, CD59, CD9, CDA, CDCA7, CDKN1A, CES4A, CFAP70, CFLAR, CLDN18, CLTA, CLU, COL4A4, COXFA4L3, CREB3, CSF2, CSTB, CXCL1, CXCL2, CXCL3, CXCL5, CXCL8, DAPK2, DENND2C, DNAH7, DNHD1, EEF1A1, EGR3, EIF1B, EIF3E, EREG, ETS1, EZR, FABP6, FBL, FIG4, FOSL1, FTH1, FUT4, G0S2, GMEB1, GRK4, H3-3B, HIGD1A, HINT2, HLA-DPA1, HMGA1, HOMER2, HRK, HSP90AB1, HSPD1, HSPE1, IGF2R, IGFBP1, ISL1, JSRP1, KLHDC1, KLK10, KNOP1, KRT16, KRT17, KRT23, KRT7, LAMC2, LIG3, LTV1, LYZ, MAP1LC3B, MDN1, MICAL2, MMACHC, MMP7, MT1E, MT1G, MTHFD1L, MYBPC1, MYL12A, MYL12B, NACA, NCOA7, NDUFV2, NECTIN2, NFKBIA, NLRC5, NME2, NUAK1, OAZ1, OLA1, ONECUT3, OOEP, PABIR3, PCSK1N, PDSS2, PHLDA2, PI3, PKIB, PLAUR, PLEKHS1, PMEPA1, POMGNT1, PRSS1, RAB32, RAC1, RACK1, RALYL, REG1A, RELB, RGP1, RMC1, ROBO3, RPL11, RPL14, RPRD1A, RPS12, RPS15A, RPS16, RPS7, RPSA, S100A14, S100A16, SCML4, SEL1L3, SERPINB1, SERPINB2, SERPINB6, SERPING1, SH3BGRL3, SLC17A9, SLC28A3, SLC35G2, SLC3A2, SMPDL3A, SNRPD1, SOD1, SQSTM1, SUB1, TAGLN, TFPI, TGFB1, TLN1, TM7SF2, TMEM14B, TMEM158, TMEM185A, TMEM92, TMSB10, TMTC2, TNFAIP3, TNFRSF10D, TNFRSF12A, TNS4, TOMM6, TPT1, TRIM54, TRMT6, TSC22D3, TUBE1, UGT2B7, VASN, WDR27, YBX3, ZKSCAN2, ZNF469, ZNF516, ZNF554
Column: 13046_2026_3668_MOESM1_ESM.xlsx-SData_1-Unnamed_65

Genes (195): ADAR, AFDN, AHNAK, AK3, AMOTL2, ANKRD1, ANXA3, ANXA4, ARHGDIB, ARID5B, ASCL2, ATP11A, BCL2L1, BCL2L15, BICC1, BMP3, BMP4, C1orf115, C1orf116, C6orf132, CALCOCO1, CAMK2N1, CCN1, CCN2, CCNI, CD24, CDH2, CDK6, CETN2, CFH, CLIC5, COXFA4L3, CRIP2, CXCL3, CXXC5, CYP26B1, DAPK1, DAPP1, DCDC2, DDX17, DEPP1, DHRS3, DST, EDN1, EFNB2, EGR1, EID1, EIF1, ELF3, ENC1, EPS8L2, ERBB2, ERBIN, FAM3B, FARP1, FBXL20, FEZ2, FGFR3, FOXC1, FOXQ1, FSTL1, FXYD5, FZD7, GCC2, GNG10, GNPAT, GPBP1, GPRC5A, GRAMD1B, GSTM3, GTF2I, HES1, HEXIM1, HSPG2, ID2, IER5L, IFI27, IGFBP7, IL6ST, INHBB, INPP4B, IRF1, IRF2BP2, ITM2B, ITPR2, JUN, KANSL1, KDM5A, KIF12, KIF26B, KLF10, KLF6, KMT2E, KRT23, LCN2, LMO4, LYPD2, MAB21L4, MACC1, MAML2, MAN1A2, MAP3K1, MAP3K8, MAPK8IP1, MARCKS, MAST4, MCL1, MEIS2, MINDY2, MMP7, MUC1, MUC20, MUC4, MYLIP, MYRF, N4BP2L2, NBR1, NECTIN3, NFIA, NFKBIA, NFKBIZ, NKD1, NR2F2, NRCAM, NUDT4, PCDH7, PCSK5, PDGFC, PDLIM1, PDZK1IP1, PGCKA1, PHACTR2, PIGR, PLEKHA5, PLK2, PLXNB2, PPP1R15A, PROM1, PTPN14, PTPRF, RAB11FIP1, RARRES2, RESF1, RNASE1, RND3, RNF144B, RPS6, SATB1, SDC4, SF1, SKAP2, SKIL, SLC2A3, SLC40A1, SLCO3A1, SLFN5, SMARCA2, SOCS3, SORBS2, SORL1, SPINK1, SPRY1, SREK1, STAT3, SYNE2, SYT8, TACC1, TACSTD2, TAOK1, TAPBP, TFPI2, TGM2, TMEM176A, TMEM176B, TMEM245, TMSB4X, TNFAIP2, TP53I13, TRAM1, TRIM56, TSTD1, TXNIP, UBE2H, VCAN, VMP1, VPS13C, WWC1, YBX3, ZBTB44, ZDHHC11B, ZFP36L1, ZNF207, ZNF22, ZNF503, ZNRF3
Column: 13046_2026_3668_MOESM1_ESM.xlsx-SData_1-Unnamed_66

Genes (188): ADH1C, ALDH1A1, ALDOB, ANXA4, APLP2, AQP3, ARHGEF28, ASRGL1, ATP11A, ATP1A1, ATP1B1, ATP9A, BACE2, BCAS1, BMP4, BPIFB1, BTG2, C1orf21, C3, CA12, CA8, CALCOCO1, CAT, CCDC198, CD24, CD44, CD74, CEBPD, CFTR, CIPC, CLDN10, CLDN2, CLMN, CMTM6, COL27A1, CP, CRACDL, CREB3L1, CTNNB1, CTSH, CXCL17, CYP1B1, DENND2B, DEPTOR, DMBT1, EGR1, ENC1, ERBB3, ERGIC3, ETNK1, FCAMR, FCGBP, FGFR2, FNIP2, FOS, FOSB, FOXA1, FRAS1, FXYD2, GABRP, GALNT4, GJB1, GLRX, GLUL, GRN, GTF2I, HES1, HLA-DRA, HNMT, HSPB1, IDS, IFI16, IFI44L, IFITM2, IFITM3, IL4I1, JUN, KITLG, LAPTM4B, LCN2, LEAP2, LPP, LRP5, LYZ, MANSC1, MAP3K8, MCL1, MEIS2, MLEC, MLLT6, MPZL2, MT-CYB, MT-ND1, MT-ND2, MT-ND3, MUC1, MUC20, MUC5B, MYADM, NCOA7, NECTIN4, NFKBIZ, NR4A1, OLFM4, PABPC1, PARP9, PBX1, PCYOX1, PDK4, PDZK1IP1, PELI1, PGM2L1, PIGR, PIK3R1, PLAAT3, PLAAT4, PPM1L, PPP1R13L, PPP1R1B, PROM1, RABGAP1L, RALGAPA2, RAMP1, RARRES1, RC3H1, RHOB, RHOBTB3, RHOV, RNASE1, RPL23, RPL27A, RPL34, RPL39, RPLP2, RPS20, SAMD12, SAT1, SATB1, SDCBP, SEC31B, SERPINA3, SHROOM1, SHROOM3, SKAP2, SLC12A2, SLC28A3, SLC3A1, SLC40A1, SLC6A14, SLC7A8, SMARCA1, SORBS2, SOX9, SPICE1, STT3B, STX16, SYNE2, TACC1, TCN1, TGM2, TIPARP, TLR4, TMC5, TMEM123, TMEM97, TMPRSS2, TNFRSF11A, TOB1, TRAK1, TRIB1, TRNP1, TTC3, TTLL7, TTR, UQCRB, VCAM1, VMP1, VSIG2, WFDC2, WWTR1, ZBTB44, ZCCHC24, ZFP36, ZFP36L1, ZFP36L2, ZG16B, ZKSCAN1, ZNF234
Column: 13046_2026_3668_MOESM1_ESM.xlsx-SData_1-Unnamed_67

Genes (178): ADGRF1, ADIRF, AGBL2, ALDH1L1, AMER1, ANKRD45, APPBP2, ARHGAP23, ARL8B, ASPH, BAZ2B, BBLN, BPGM, BPTF, BTG2, CACHD1, CALCOCO1, CAMK1D, CAV1, CCDC30, CCDC47, CCNG2, CCNL1, CDK13, CEBPD, CELF1, CETN2, CFAP90, CFH, CFI, CLDN1, CLDN16, CLEC7A, CLK1, CLTC, CMTM6, CMYA5, COBLL1, COL12A1, CP, CREBRF, CTDSPL, CTSH, CYP1B1, CYP24A1, DCAF7, DCHS1, DDX5, DHRS3, DMBT1, DNAAF1, DOCK8, DRC9, DUSP1, DYNLL2, DYNLRB2, EGR1, ELF3, EPHA4, ERP27, F2R, FAM53C, FHAD1, FLRT3, FNDC3B, FOS, FOSB, GATA3, GOLM1, GRN, H2AC6, HELZ, HES1, HIVEP2, HNRNPH1, HPGD, HSPB1, IFI44L, IFI6, IGFBP3, ITGB6, JUN, KDM1B, KIF6, KITLG, KLHL24, KTN1, LCN2, LEAP2, LIMCH1, LIMS1, LMO4, LRP2, LXN, LYPD6B, MAN1A1, MARCKS, MEIS2, MET, MGP, MLLT6, MT-CO3, MUC20, NBEA, NFKBIZ, NOVA1, NR4A1, NRIP1, PARP9, PEG10, PHTF2, PLA2R1, PLAAT3, PLAT, POFUT3, POLR2J3, PPM1M, PRKAR1A, PRKCA, PROM1, PSAP, PSCA, PTGS2, RARRES1, RBM5, REV3L, RND3, RNF123, RPL15, RPL23, RPL35A, S100A4, SAMD15, SAMD9, SAMD9L, SELENOP, SETD4, SHISA5, SKAP2, SLC8A1, SLU7, SMARCA1, SNAI2, SNCG, SOX4, SPATA6L, SRGAP3, ST3GAL1, STAT3, SUCNR1, TANC2, TCF4, TCIM, TFPI2, TGM2, TIMP3, TMEM47, TMSB4X, TNFAIP2, TPBG, TSHZ2, TTC3, TTLL7, TUBA1A, TUSC3, TXNIP, VCAM1, VMP1, WDR5B, WFDC2, WSB1, ZBTB44, ZFP36L1, ZMYND10, ZNF641, ZNF654, ZNF703, ZXDC
Column: 13046_2026_3668_MOESM1_ESM.xlsx-SData_1-Unnamed_68

Genes (190): AJM1, ALDH1A1, APOD, APOE, ARID5B, ARMCX4, ARMCX5-GPRASP2, ASCL2, BCAM, BCAT1, BPIFB1, BPTF, BTG2, C1GALT1, C2, C3, CA13, CALHM2, CCDC34, CD81, CDCA7, CDK6, CDKN1C, CEBPD, CERCAM, CFAP251, CFB, CFTR, CP, CTTNBP2, CXCL1, CXCL2, CXCL3, DEPP1, DMBT1, DMKN, DPP7, DUSP1, ECH1, EEF1G, EFNA1, EGR1, EIF4A1, ELAPOR1, FBP1, FN1, FOS, FOSB, FOXQ1, FUNDC1, GPR160, GPRIN2, HEATR6, HES1, HMGN3, HNRNPU, HOMER2, IER3, IFI6, IFITM2, INTS6L, INTS7, ITM2B, JUN, JUND, KIF1C, KITLG, KLC3, KLF2, KRT6B, LCN2, LMO4, LRRC37B, LTA4H, LTO1, LYPD2, LYZ, MAGED2, MAML2, MBOAT1, MMP7, MT-ATP6, MT-CO1, MT-CO3, MT-CYB, MT-ND1, MT-ND4, MTHFS, MUC5B, NCOA7, NFKBIA, NQO1, NR4A1, NRARP, NT5C3B, ODAM, OSBPL7, PCSK1N, PEG10, PELI1, PGBD1, PGC, PIM2, PLAAT4, PLCB4, PLEKHS1, PPP1R36, PPP1R3D, PRXL2C, PSCA, PTGIS, PXYLP1, PYGB, RAB37, RABGAP1, RACK1, RARRES1, RFX5, RNASE1, RNF125, RNF144B, RPL12, RPL22L1, RPL26, RPL28, RPL35, RPL7A, RPLP2, RPS14, RPS3, RPS5, RPS9, RRP12, RRP1B, SDC3, SERPINA3, SGSM2, SHOX2, SHQ1, SHTN1, SIAE, SLC25A38, SLC6A14, SLURP2, SMARCA1, SMTN, SNRPD2, SNTB1, SOX9, SPATA20, SPRYD4, SPTAN1, SPTBN1, SPTSSB, SRI, STK36, SYNE2, SYNGR1, TAF7, TANGO6, TCAF1, TCF7L1, TCN1, TEX261, TIAM2, TMEM176B, TNF, TNFAIP3, TRIM45, TRIP6, TSPAN6, TTYH1, TXNIP, UBD, UPK3A, USP22, WWC1, XRCC1, ZC3H12A, ZFHX3, ZFP36, ZFP36L1, ZFP36L2, ZFPM1, ZNF304, ZNF362, ZNF684, ZNF711, ZNF787, ZSCAN26
Column: 13046_2026_3668_MOESM1_ESM.xlsx-SData_1-Unnamed_69

Genes (191): AASS, ACSS1, ACVR1C, ADH1C, ADRA2A, AKR1C3, ALKBH2, AOPEP, AQP3, ARFGEF1, ARHGDIB, ARID1A, ARMC1, ATOX1, ATP5F1E, ATP5MC1, ATP5MF, BCL2L1, BOLA3, BPIFB1, BTN2A2, C12orf75, C1orf21, CA12, CBX6, CCL15, CCL5, CD24, CD74, CDK18, CDK5, CLCA1, CLDN2, CLRN3, CLTA, COX4I1, COX6C, COX7B, COX7C, CSPP1, CST3, CTSH, CXCL10, CXCL17, CXCL5, DAB2IP, DCLRE1B, DNAAF11, DNAH2, DNAJC12, DRAM1, EEF1D, EIF4ENIF1, EPB41L4B, EPN3, ERP27, FABP6, FAM216A, FAM3D, FBXO21, FCGBP, FNDC10, FTL, GALNT6, GPT, GSTA1, GUK1, GYS1, H3-3A, HERC2, HINT1, HLA-DPB1, HLA-DRA, HLA-DRB1, HMGN3, HNF4A, HOMER2, HOXB6, HSD17B2, HSPB1, HSPE1, IGFBP3, IMP3, KCNE3, KLHL2, KLHL3, KRABD1, LCN2, LEAP2, LY6D, LYZ, MAP2K6, MCM3, MCM4, MEIS1, MMP7, MRI1, MRPL41, MRPL47, MS4A8, MSH5, MSMB, MT-CO1, MTFR1, NCAPG2, NDUFS6, NENF, NEU1, NFIA, NME2, NSDHL, OASL, OLFM4, PEBP1, PEG10, PER3, PHPT1, PIGR, PLEKHS1, PPP1R42, PYCARD, RAB5IF, RASSF5, REP15, RNASE1, RPL10, RPL12, RPL22, RPL23, RPL26, RPL34, RPL35, RPL36, RPL36A, RPL39, RPL6, RPL7, RPLP0, RPLP1, RPS12, RPS13, RPS14, RPS17, RPS20, RPS21, RPS23, RPS24, RPS28, RPS3A, RPS4Y1, RPS6, RPS7, RRS1, SAA1, SEC11C, SERF2, SERPINA1, SERPINA3, SERPINA4, SFTA2, SHROOM1, SLC12A2, SLC25A4, SLC26A9, SLC28A3, SLC2A3, SNRPD2, SOAT1, SPINK4, SRSF9, SSR4, TAF9B, TESC, TLR5, TMEM178B, TNFAIP2, TPM2, TTL, TXN, UPRT, UQCRB, UQCRQ, USP38, VPS33A, WFDC2, ZBTB18, ZG16B, ZKSCAN4, ZNF189, ZNF48, ZNF704
Column: 13046_2026_3668_MOESM1_ESM.xlsx-SData_1-Unnamed_70

Genes (185): AACS, ABHD12, ACHE, ACP6, ADM5, AGAP5, ALDH5A1, ANP32A, APOL1, APOL2, AQP7, ATP5F1E, B2M, B4GALT5, BARX2, BCL2L15, BST2, C12orf75, C1orf116, C20orf204, CALML4, CAVIN1, CCDC74B, CD74, CD81, CDX2, CETN2, CFAP45, CIB1, CLDN3, COL27A1, COX5A, COXFA4L3, CRABP2, CTDSP1, CTSH, CXCL5, CYB5A, CYFIP2, CYP26B1, DAW1, DBNDD1, DENND2B, DRD4, DYNLRB2, ECH1, ECHS1, EEF1A2, EEF1D, EIF3K, ENKUR, ENTPD7, ETV6, FBXO17, FNDC4, FOXJ1, FRMD4A, FUT1, GABRP, GATA3, GCHFR, GLIS3, GPR27, H2AC6, H3-3A, HES1, HLA-DPB1, HOXC9, HSPB1, IFIT2, IFITM10, IFT38, IGFBP3, IKBKE, INAVA, IRAK1BP1, JDP2, KCNQ1, KIF20B, LAMTOR4, LCN2, LGALS2, LY6D, LYPD5, MAPDA, MB21D2, MED29, MED7, MEIS2, MGAT3, MGST3, MORN2, MRPL42, MRPS12, MSANTD3, MUC1, MUC13, NAA10, NBPF14, NBPF19, NENF, NME5, NNMT, NOXO1, NR2F2, NUDT2, ORAI2, PAX9, PDCD2L, PDLIM4, PDZK1IP1, PEBP1, PIERCE2, PIGR, PIM2, PLAAT4, PLEKHG2, POLR2L, PPP1R3F, PSAT1, PSENEN, PSMA7, PSMB4, RAB20, RAD51, RAMP1, RASL11A, RASSF5, RASSF7, RBM14, RGCC, RIBC2, RIIAD1, RILPL2, RIN2, RPL10, RPLP1, RPS13, RPS16, RPS24, RTP4, SAA1, SAA2, SELENOM, SFTA2, SLC45A3, SLC60A1, SMDT1, SMOC1, SORBS2, SOX2, SPART, SPATA33, SPINT2, SPMIP6, SPOCK2, SSR4, ST3GAL1, STX2, SYNGR1, TAGLN2, TCF25, TDRP, TGM2, TMEM176A, TMEM176B, TNFAIP2, TNFRSF19, TNFSF10, TPM2, TPPP3, TRAM1, TRIP6, TSTD1, UBL7, UFC1, UHMK1, VGLL1, VIL1, VPS13C, ZNF383, ZNF704, ZNF764, ZNF850, ZNF875
Column: 13046_2026_3668_MOESM1_ESM.xlsx-SData_1-Unnamed_71

Genes (182): AAK1, ACCS, ACKR4, ACVR2B, ADGRA3, ADGRL1, AKR1B1, ALDH1L2, ANXA13, AP3D1, B3GNT6, BBS9, BMAL1, BRCA1, BRI3BP, BRIP1, CA8, CBX5, CCK, CCNB1, CCNJL, CENPU, CEP164, CFAP126, CFAP251, CFAP300, CFAP45, CIT, CLHC1, CMTR2, COQ6, CRABP2, CSPP1, CTTNBP2, CYB561D1, DCAKD, DEF6, DEPDC1B, DISP1, DNAJC18, DPYD, DTX3, EID1, EIF4G1, EMC10, ESCO2, EXPH5, EXTL2, FABP5, FADS1, FAH, FAM216A, FANCE, FGFR1, FKBP10, FKBP14, FLYWCH2, FOSL1, FOXJ1, FTO, GINS4, GPI, GTSE1, H1-3, HADH, HLA-DRA, HMGB2, HOXA2, HOXB2, HOXB3, HYDIN, IARS1, IBA57, IGFLR1, IKZF4, IL1R1, INTS7, KCTD21, KLF16, KLHL11, KLHL2, KPTN, LFNG, LMF1, MAGEH1, MAP3K14, MAZ, MCM2, MITF, MMS22L, MROH1, MT-ND4, MUC16, MUC5AC, MYBL2, N4BP2L1, NCMAP, NIPSNAP3A, NR2F2, NRGN, NUMBL, NUP210, NUSAP1, OGFOD3, OLFM4, OSBPL7, P3H2, PABPC1, PABPN1, PCLAF, PHACTR3, PHLDA1, PIGR, PLAGL1, PLIN5, PM20D2, POC5, POLD1, PRDM8, PRKACB, PRRT1, QDPR, QPCT, RAB34, RALGDS, RANGRF, RBMXL1, RCN1, RHBDD3, RPL13A, RPS11, RPS20, RRM2, S100A4, SCAI, SCPEP1, SDC3, SERPINA5, SH2B3, SHH, SIX5, SLBP, SLC12A2, SLC17A9, SLC25A29, SLC25A33, SLC44A1, SLC6A6, SLC71A2, SLCO1B3, SMC1A, SNCG, SPMIP6, STARD4, TEAD4, TELO2, TGFBI, TMEM175, TMEM8B, TMX4, TTC13, TTPAL, TUSC3, TXN2, UBA7, UBQLN4, VGLL1, VPS54, WDHD1, WDR36, WTIP, XYLT2, YEATS2, YTHDC2, ZKSCAN1, ZNF358, ZNF584, ZNF738, ZNF75A, ZNF783, ZNRF3, ZSWIM6
Column: 13046_2026_3668_MOESM1_ESM.xlsx-SData_1-Unnamed_72

Paper: PMC12998334 (part 4 of 6)
